Paper: PMC4052263
Gene lists read by software from the paper's tables and supplementary files (Rummagene). Names were converted to human gene symbols, whatever the organism studied; row order is not kept.

Column: mmc2.xlsx-Sheet1-Division_of_high_confidence_gene_targets_into_three_groups_based_on_their_position_on_the_pathway_relative_to_the_perturbation_sorce
Caption: and 4-sep and 6-sep targets were defined according to the same nomenclature (Fig. 8, **Table S2**)  Table S2. Division of high confidence gene targets into three groups based on their position on the pathway relative to the perturbation sorce
Genes (150): ABL2 ACAT2 ANKH ANKS1A APOBEC3C BFAR CAMTA2 CCDC181 CCDC57 CCDC86 CDK1 CDKN3 CDV3 CHAF1A CHCHD5 CLDND1 CLNS1A CMTM6 CORO7 COX18 CPLANE1 CPSF6 CRBN CRTC2 CTLA4 CYP4V2 DDRGK1 DENND6A DHRS3 DHRS7B DIPK1B DLX6 DMXL1 DNAJC21 DNPH1 DOP1B DTL DUSP11 DYNLL1 EFNA5 EHBP1 ELOF1 EPHB2 ERAP1 ERH EXOSC6 F8A3 FAM135A FGF2 FLYWCH1 GABARAPL2 GARNL3 GATA3 GBP4 GEMIN6 GNG7 GPX3 GSTP1 H1-10 H2AC12 H2AC4 HAUS1 HBB HELQ HOXA5 HS3ST3A1 IFT172 IL17RA KCNC1 KLHL3 KLHL36 KPNA3 KPTN LRRC27 LSM7 LTBP1 LXN MAP3K6 MCOLN2 ME2 MED16 MFSD1 MIGA2 MTHFSD NAA25 NAPRT NFIB NFKB1 NKX3-1 NPC2 NRXN3 OCIAD2 OSBPL2 OTUD6A PDS5B PHF13 PLCXD2 PLEKHB1 PLEKHH3 POLI PSMG3 PTS RAB11A RAB8A RASA3 RBX1 RCAN1 RCN3 RECQL RIC8A RIOK1 RIOX2 RNF121 RNF128 RNF2 RRP9 RSPRY1 SAP30 SCYL2 SHC3 SHOC2 SHPRH SIPA1L1 SLAIN1 SRPRB STEEP1 STX3 SUCLG2 SUGP1 TBCEL TBL1X TECPR2 TESK1 TGFA TLR10 TOM1L1 TTC5 TTLL7 UGDH UPF2 USP13 WDR19 WNT5A XTBD1 YIF1B ZCCHC2 ZNF622 ZNF776 ZNF785 ZNF84

Column: mmc2.xlsx-Sheet1-Unnamed_10
Genes (27): ANGEL1 CD63 COQ4 DLGAP4 E2F8 ETFBKMT GPX4 HPS3 IL1RAP ISCA1 ISX KIT MSC NCOA1 P3H1 PAXX PCCA PHACTR3 POLR1D RBMS1 RMP64 SENP5 SRP14 STK38L TIAL1 UTP3 UTP6
